Paper: PMC9997134
Source: Rummagene, which extracts columns of genes from supplementary tables. Genes are given as human symbols even where the study used another organism, and not in the table's order.

Column: main.nxml--Pathologic_Biomarkers
Caption: suggesting that these two processes have a major role in the pathogenesis of ALS (**Table 1**)  Examples of genes associated with the ALS phenotypeTDP-43MutationSOD1P62TauVAPBFUSNeuregulin-ErbB4ALS2OPTNCHCHD10
Genes (7): ALS2 TARDBP SOD1 OPTN VAPB FUS CHCHD10
